Paper: PMC11845939
Gene lists read by software from the paper's tables and supplementary files (Rummagene). Names were converted to human gene symbols, whatever the organism studied; row order is not kept.

Column: JOCD-24-e16690.nxml-TABLE_1-Gene_symbol
Genes (22): KPRP VEGFA PPARG HAS3 H2BC21 CXCL12 LTBP1 COL6A3 COL4A1 SMAD7 TGFB3 ITGB3 COL5A3 LAMC2 FST FABP4 ITGAX BMP4 LAMB3 JUN COL1A2 HBEGF
